Paper: PMC7025591 (part 3 of 3)
Gene lists read by software from the paper's tables and supplementary files (Rummagene). Names were converted to human gene symbols, whatever the organism studied; row order is not kept.

Column: Table_6.XLSX-Planilha2-Row_names; Table_6.XLSX-Planilha3-Row_names
Caption: region, or space were selected, generating a gene list with more than 1,800 genes (**Supplementary Table 6**)  Click here for additional data file
Genes (1851): A1BG, A2M, A2ML1, ABCA3, ABHD15, ABHD17A, ABHD17B, ABHD18, ABI3BP, ABO, ACAN, ACE, ACE2, ACHE, ACP3, ACRBP, ACTA1, ACTA2, ACTB, ACTBL2, ACTC1, ACTG1, ACTG2, ACTN1, ACTN2, ACTN4, ADA, ADA2, ADAM12, ADAM2, ADAM23, ADAM28, ADAM9, ADAMTS10, ADAMTS12, ADAMTS13, ADAMTS14, ADAMTS15, ADAMTS16, ADAMTS17, ADAMTS18, ADAMTS19, ADAMTS2, ADAMTS20, ADAMTS3, ADAMTS4, ADAMTS6, ADAMTS7, ADAMTS8, ADAMTS9, ADAMTSL1, ADAMTSL2, ADAMTSL3, ADAMTSL4, ADAMTSL5, ADCK1, ADCYAP1, ADIPOQ, ADM, ADM5, ADNP, ADPGK, AEBP1, AFM, AFP, AGER, AGGF1, AGR2, AGR3, AGRN, AGRP, AGT, AGTR2, AHSG, AIFM2, AIMP1, AKR1A1, AKR1B1, ALB, ALDH3A1, ALDOA, ALKAL1, ALKAL2, ALOX5, ALPL, AMBN, AMBP, AMH, AMN, AMY1A, AMY1B, AMY2A, ANG, ANGPT1, ANGPT2, ANGPT4, ANGPTL1, ANGPTL2, ANGPTL3, ANGPTL4, ANGPTL5, ANGPTL7, ANGPTL8, ANPEP, ANTXR2, ANXA1, ANXA13, ANXA2, AOAH, AOC1, APCS, APELA, APLN, APOA1, APOA2, APOA5, APOB, APOC1, APOC2, APOC3, APOD, APOE, APOF, APOH, APOLD1, APOM, APOO, ARB2A, AREG, ARG1, ARSG, ARSI, ARSJ, ARSK, ART5, ARTN, ASGR1, ASIP, ASPN, ATG4C, ATP4A, ATRN, AVP, AXL, AZGP1, AZU1, B2M, B4GALT1, BCAN, BCHE, BDNF, BGLAP, BGN, BIVM, BLOC1S1, BLTP2, BMP1, BMP10, BMP15, BMP2, BMP3, BMP4, BMP5, BMP6, BMP7, BMP8A, BMP8B, BMPER, BMPR2, BOLA1, BOLA3, BPI, BPIFA1, BPIFB1, BPIFB2, BPIFB3, BPIFB4, BRINP2, BRINP3, BRPF3, BTBD17, BTC, BTD, BTN1A1, C14orf93, C15orf61, C17orf67, C18orf54, C1QA, C1QBP, C1QL1, C1QL2, C1QL3, C1QL4, C1QTNF1, C1QTNF12, C1QTNF2, C1QTNF3, C1QTNF4, C1QTNF7, C1QTNF8, C1QTNF9, C1R, C1RL, C1S, C1orf54, C1orf56, C2, C2orf66, C2orf69, C3, C4A, C4B, C4BPA, C4BPB, C5, C6, C6orf15, C7, C8A, C8B, C8G, C9, C9orf72, CA11, CA2, CA6, CABP1, CABP4, CALCA, CALCB, CALM1, CALM2, CALM3, CALR, CALU, CAMP, CAPZA1, CAPZA2, CARTPT, CASP1, CBLIF, CBLN1, CBLN3, CCBE1, CCDC126, CCDC3, CCDC70, CCDC80, CCER2, CCK, CCL15, CCL16, CCL17, CCL2, CCL20, CCL21, CCL22, CCL24, CCL25, CCL26, CCL28, CCL3L3, CCL5, CCL7, CCL8, CCN1, CCN2, CCN3, CCN4, CCN5, CCN6, CD109, CD14, CD163, CD163L1, CD164, CD200R1, CD248, CD27, CD36, CD40, CD55, CD59, CD70, CD8A, CD8B, CD9, CDA, CDCP1, CDCP2, CDH1, CDH13, CDK13, CDNF, CEACAM16, CELA1, CELA2A, CELA2B, CEMIP, CENPS-CORT, CEP164, CER1, CES1, CES2, CES3, CES4A, CES5A, CETP, CFAP58, CFB, CFC1, CFC1B, CFD, CFH, CFHR1, CFHR3, CFHR4, CFHR5, CFI, CFL1, CFL2, CFP, CGA, CGB1, CGB2, CGB3, CGB5, CGB7, CGB8, CGREF1, CHAD, CHEK1, CHGA, CHGB, CHI3L1, CHI3L2, CHIA, CHID1, CHIT1, CHL1, CHRD, CHRDL1, CHRDL2, CHST9, CHSY1, CILP, CILP2, CKLF, CLCA1, CLCA2, CLCF1, CLEC11A, CLEC18A, CLEC18B, CLEC18C, CLEC3A, CLEC3B, CLEC4M, CLIC1, CLPSL1, CLPSL2, CLU, CLUL1, CMA1, CMTM1, CMTM2, CMTM3, CMTM4, CMTM5, CMTM6, CMTM7, CMTM8, CNDP1, CNMD, CNOT1, CNP, CNPY4, CNTF, CNTN4, CNTNAP3, COCH, COL10A1, COL11A1, COL11A2, COL12A1, COL13A1, COL14A1, COL15A1, COL16A1, COL17A1, COL19A1, COL1A1, COL1A2, COL20A1, COL21A1, COL22A1, COL24A1, COL25A1, COL26A1, COL27A1, COL28A1, COL2A1, COL3A1, COL4A1, COL4A2, COL4A3, COL4A4, COL4A5, COL4A6, COL5A1, COL5A2, COL5A3, COL6A3, COL6A5, COL6A6, COL7A1, COL8A1, COL8A2, COL9A1, COL9A2, COL9A3, COLEC10, COLEC11, COLQ, COMP, COPA, CORIN, CORT, CP, CPA1, CPA2, CPA4, CPA5, CPA6, CPAMD8, CPB1, CPB2, CPN1, CPN2, CPNE9, CPO, CPQ, CPXM1, CPXM2, CPZ, CR1L, CRB1, CREG2, CRH, CRHBP, CRIPTO, CRISP2, CRISP3, CRISPLD1, CRISPLD2, CRLF1, CRLF2, CRTAC1, CRTAP, CRY2, CSF1, CSF2, CSF2RA, CSF3, CSF3R, CSH1, CSH2, CSHL1, CSN1S1, CSN3, CSPG4, CSPG5, CST1, CST2, CST3, CST4, CST5, CST7, CST9L, CSTA, CTBS, CTF1, CTHRC1, CTRB2, CTSB, CTSC, CTSD, CTSF, CTSH, CTSK, CTSL, CTSO, CTSS, CTSV, CTSW, CTSZ, CX3CL1, CXCL1, CXCL10, CXCL11, CXCL12, CXCL14, CXCL16, CXCL17, CXCL2, CXCL3, CXCL5, CXCL6, CXCL8, CYB5D2, CYTL1, DAG1, DAND5, DBH, DCN, DDB1, DDR1, DEAF1, DEFA5, DEFA6, DEFB1, DEFB108B, DEFB115, DEFB125, DEFB134, DGCR6, DHH, DHRS11, DHRS13, DHRS7C, DIPK2A, DIPK2B, DKK1, DKK2, DKK3, DKK4, DKKL1, DLG3, DLK1, DLL1, DMBT1, DMKN, DMP1, DMXL2, DNASE1, DNASE1L2, DNASE2B, DPEP1, DPT, DPYSL3, DRAXIN, DSC3, DSCAML1, DSPP, DYNC2I1, EBI3, ECM1, ECM2, ECRG4, EDA, EDDM3A, EDDM3B, EDEM2, EDN1, EDN2, EDN3, EEF1A1, EFEMP1, EFEMP2, EFNA1, EFNA2, EFNA3, EFNA4, EFNA5, EGF, EGFL6, EGFL7, EGFL8, EGFLAM, EGFR, EIF2A, ELANE, ELN, ELOA, EMC10, EMCN, EMID1, EMILIN1, EMILIN2, EMILIN3, ENAM, ENDOU, ENG, ENHO, ENO1, ENO2, ENO3, ENOX1, ENOX2, ENPP1, ENPP2, ENPP5, ENPP6, ENTPD6, EPDR1, EPGN, EPHA3, EPHB1, EPHB2, EPHB3, EPHB4, EPHB6, EPHX3, EPO, EPOR, EPPIN, EPPIN-WFDC6, ERAP1, ERBB3, ERBB4, EREG, ERFE, ESF1, ESM1, ESR2, EZR, F10, F11, F12, F13A1, F13B, F2, F2R, F2RL2, F2RL3, F3, F5, F7, F8, F9, FABP3, FAM131A, FAM174C, FAM180A, FAM184A, FAM20C, FAM24B, FAM3A, FAM3C, FAM3D, FAP, FBLN2, FBLN5, FBLN7, FBN1, FBN2, FBN3, FBRS, FCN3, FETUB, FGA, FGB, FGF1, FGF10, FGF11, FGF12, FGF13, FGF14, FGF16, FGF17, FGF18, FGF19, FGF2, FGF20, FGF21, FGF22, FGF23, FGF3, FGF4, FGF5, FGF6, FGF7, FGF8, FGF9, FGFBP1, FGFBP2, FGFBP3, FGFR1, FGFR2, FGFR3, FGFR4, FGG, FIBIN, FJX1, FKRP, FKTN, FLNA, FLRT1, FLRT2, FLRT3, FLT1, FLT3LG, FLT4, FMOD, FN1, FNDC1, FNDC5, FNDC7, FOLR2, FOLR3, FREM3, FREY1, FRMD4B, FRMD7, FRZB, FST, FSTL1, FSTL3, FSTL4, FSTL5, FUCA2, GABBR1, GAL, GALNT1, GALP, GAS6, GASK1A, GAST, GBP1, GC, GCNT1, GDF10, GDF11, GDF15, GDF2, GDF3, GDF5, GDF6, GDF7, GDF9, GDNF, GFER, GFOD1, GFOD2, GGH, GGT1, GH1, GH2, GHR, GHRH, GHRL, GIP, GKN2, GLA, GLB1L, GLB1L2, GLDN, GLE1, GLG1, GLIPR1, GLIPR1L1, GLIPR2, GLT1D1, GNAS, GNB2, GNL1, GNL3, GNLY, GNRH1, GNRH2, GOLM1, GP2, GPC1, GPC2, GPC3, GPC4, GPC5, GPC6, GPHA2, GPHB5, GPI, GPLD1, GPRC5B, GPX3, GPX5, GPX6, GPX7, GREM1, GREM2, GRN, GRP, GSN, GSTP1, GUCA2A, GZMA, GZMK, GZMM, H2BC10, H2BC11, H2BC12, H2BC21, H2BC4, H2BC5, H2BC6, H2BC7, H2BC8, H3-3A, H3-3B, H3C1, H3C10, H3C11, H3C12, H3C13, H3C4, H3C6, H3C7, H3C8, H4C1, H4C11, H4C12, H4C16, H4C2, H4C3, H4C4, H4C5, H4C6, H4C8, H4C9, HABP2, HABP4, HAMP, HAPLN1, HAPLN2, HAPLN3, HAPLN4, HBA1, HBA2, HBB, HBEGF, HCRT, HDGF, HEBP1, HEG1, HGF, HGFAC, HHIP, HHIPL1, HHIPL2, HHLA1, HILPDA, HJV, HMGB1, HMGB2, HMSD, HNRNPM, HP, HPR, HPSE, HPSE2, HPX, HRG, HSD11B1L, HSD17B11, HSD17B12, HSD17B13, HSP90AA1, HSP90B1, HSPA8, HSPB1, HSPD1, HSPG2, HSPH1, HTN1, HTN3, HTRA1, HTRA3, HTRA4, HYAL1, HYAL3, HYOU1, IAPP, ICAM1, IDE, IFI30, IFNA2, IFNE, IFNG, IFNL1, IFNL2, IFNW1, IGF1, IGF2, IGF2R, IGFALS, IGFBP1, IGFBP2, IGFBP3, IGFBP4, IGFBP5, IGFBP6, IGFBP7, IGFBPL1, IGFL2, IGFL3, IGFL4, IGIP, IGLON5, IGSF1, IGSF10, IGSF21, IHH, IK, IL10, IL11, IL12A, IL12B, IL13, IL13RA2, IL15, IL15RA, IL16, IL17B, IL17C, IL17D, IL17RA, IL17RB, IL17RE, IL18, IL18BP, IL1A, IL1B, IL1R1, IL1R2, IL1RAP, IL1RN, IL24, IL25, IL26, IL27, IL3, IL32, IL33, IL33R, IL34, IL36G, IL36RN, IL37, IL4, IL40, IL4I1, IL4R, IL5, IL5RA, IL6, IL6R, IL6ST, IL7, IL7R, IL9R, IMPG1, IMPG2, INA, INHA, INHBA, INHBB, INHBC, INHBE, INSL3, INSL4, INSL5, IRAK4, IRF2BPL, ISG15, ISM1, ISM2, ITGBL1, ITIH1, ITIH2, ITIH3, ITIH4, ITIH5, ITIH6, ITLN2, ITM2B, IZUMO4, JAG1, JAM3, JMJD7-PLA2G4B, KARS1, KAT2A, KATNIP, KAZALD1, KCP, KDR, KDSR, KIRREL3, KISS1, KIT, KITLG, KL, KLHL17, KLHL34, KLK10, KLK11, KLK12, KLK13, KLK14, KLK15, KLK2, KLK3, KLK4, KLK5, KLK6, KLK7, KLK8, KLKB1, KNG1, KRIT1, KRT1, KRT10, KRT2, KRT78, KRT81, KRT83, KRT85, KRT86, KRT9, KRTDAP, LAIR2, LAMA1, LAMA2, LAMA3, LAMA4, LAMA5, LAMB1, LAMB2, LAMB3, LAMC1, LAMC2, LAMC3, LBP, LCAT, LCN1, LCN10, LCN12, LCN15, LCN2, LCN8, LCP1, LEAP2, LECT2, LEFTY1, LEFTY2, LEP, LEPR, LFNG, LGALS3, LGALS3BP, LGALS7, LGALS7B, LGALS8, LGI1, LGI2, LGI3, LGI4, LHB, LIF, LIME1, LIPC, LIPG, LIPH, LIPK, LIPN, LMAN2, LMCD1, LNPEP, LOX, LOXL1, LOXL2, LOXL3, LOXL4, LPL, LPO, LRCH3, LRCOL1, LRG1, LRIG3, LRP6, LRP8, LRPAP1, LRRC17, LRRC4C, LRRK2, LRSAM1, LTA, LTB, LTBP1, LTBP2, LTBP3, LTBP4, LTF, LUM, LUZP2, LY6G5B, LY6G5C, LY6K, LY86, LY96, LYG1, LYG2, LYPD3, LYPD6, LYZ, LYZL1, LYZL4, MAMDC2, MANF, MAP2K2, MAPK15, MASP1, MASP2, MATN1, MATN2, MATN3, MATN4, MBL2, MCAM, MCF2L, MDGA1, MDH1, MDK, MECP2, MEGF6, MELTF, MEP1A, MEP1B, MEPE, MERTK, MET, METRN, METRNL, METTL24, MFAP1, MFAP2, MFAP3, MFAP4, MFAP5, MFGE8, MGP, MIA, MICA, MIF, MISO1, MLN, MMEL1, MMP1, MMP10, MMP11, MMP12, MMP13, MMP14, MMP15, MMP16, MMP17, MMP19, MMP2, MMP21, MMP23B, MMP24, MMP25, MMP26, MMP28, MMP3, MMP7, MMP9, MMRN1, MMRN2, MOV10, MPO, MR1, MRGPRD, MROH7, MRPL18, MS4A1, MSLN, MSMB, MSN, MSTN, MTCL1, MTCL2, MTCL3, MTHFD2, MTMR4, MTUS1, MUC1, MUC13, MUC15, MUC16, MUC20, MUC4, MUC5B, MUC6, MUCL1, MYOC, MZB1, NAMPT, NAPSA, NAV2, NAXE, NCAN, NCOA5, NDFIP1, NDNF, NDP, NDUFAF7, NECTIN1, NELL1, NELL2, NENF, NETO1, NGF, NGFR, NGRN, NID1, NID2, NMB, NMU, NODAL, NOG, NOTCH1, NOTCH2, NOTCH2NLA, NOTCH3, NOTCH4, NOTUM, NPC1, NPIPB15, NPNT, NPPA, NPPB, NPPC, NPTX2, NPW, NPY, NRG1, NRG2, NRG3, NRG4, NRP1, NRP2, NRTN, NTF3, NTF4, NTN1, NTN3, NTN5, NTS, NUCB1, NUCB2, NXPE1, NXPE3, NXPH1, NXPH2, NXPH3, NXPH4, NYX, OAS1, OAS3, OBP2A, OBP2B, ODAM, ODAPH, OGN, OLFM1, OLFM2, OLFM3, OLFM4, OLFML1, OLFML2A, OLFML2B, OLFML3, OMD, OOSP2, OPTC, ORM1, ORM2, OSM, OSTN, OTOA, OTOG, OTOGL, OTOL1, OTOP1, OTOR, OTOS, OVGP1, OXT, P4HB, PAEP, PAMR1, PAPPA, PAPPA2, PATE2, PATE4, PCDH15, PCDHA1, PCDHA10, PCDHA6, PCOLCE, PCSK1, PCSK1N, PCSK2, PCSK5, PCSK6, PCSK9, PCYOX1L, PDE4C, PDGFA, PDGFC, PDGFD, PDGFRL, PDYN, PDZD11, PDZD2, PDZD7, PECAM1, PENK, PF4, PF4V1, PGC, PGF, PGLYRP1, PGLYRP3, PGLYRP4, PI16, PIGR, PINLYP, PIP, PKDCC, PKHD1L1, PKM, PLA1A, PLA2G10, PLA2G12A, PLA2G12B, PLA2G1B, PLA2G2A, PLA2G2C, PLA2G2D, PLA2G2F, PLA2G4B, PLA2G5, PLA2G7, PLA2R1, PLAC1, PLAC9, PLAT, PLAU, PLEK, PLEKHH3, PLG, PLGLB1, PLIN2, PLSCR1, PLTP, PLXDC1, PLXNB1, PMCH, PMEL, PMPCA, PNLIPRP1, PNOC, PODN, PODNL1, PODXL, POMC, PON1, PON2, PON3, POP1, POSTN, POTEE, POTEF, POTEI, POTEJ, PPBP, PPFIBP2, PPIA, PPP1R1A, PPT1, PPY, PRADC1, PRAP1, PRDX1, PRDX4, PRDX5, PRDX6, PRELP, PRF1, PRG2, PRG3, PRG4, PRH1, PRH2, PRKAG2, PRKAG3, PRL, PRLR, PROC, PROCR, PROK1, PROK2, PROM1, PROS1, PRR4, PRRG1, PRRG2, PRRG3, PRRG4, PRSS1, PRSS12, PRSS22, PRSS27, PRSS3, PRSS33, PRSS35, PRSS36, PRSS37, PRSS48, PRSS53, PRSS54, PRSS57, PRSS8, PRTG, PRTN3, PSAP, PSAPL1, PSG5, PSG9, PSORS1C2, PSPN, PTEN, PTGDS, PTGFR, PTGIS, PTH2, PTHLH, PTN, PTPRG, PTPRR, PTPRZ1, PTX3, PTX4, PVR, PXDN, PXDNL, PYCARD, PYY, QRFP, QSOX1, QSOX2, R3HDML, RAB11FIP4, RAET1E, RAET1G, RALGAPA2, RAMP1, RARRES2, RBBP8NL, RBMX, RBP3, RBP4, RDX, REG3A, REG4, RELN, REN, RESP18, RETN, RETNLB, RFNG, RLN1, RLN2, RLN3, RNASE10, RNASE13, RNASE3, RNASE4, RNASE6, RNASE7, RNASE9, RNASET2, RNLS, RNPEP, RPL39, RS1, RSPO1, RSPO2, RSPO3, RSPO4, RSPRY1, RTBDN, RTN3, S100A11, S100A13, S100A4, S100A7, S100A8, S100A9, SAA1, SAA2, SAMD1, SBSPON, SCG2, SCG3, SCG5, SCGB1A1, SCGB1D2, SCGB2B2, SCGB3A1, SCGB3A2, SCGN, SCN1B, SCRG1, SCT, SCUBE2, SCUBE3, SDCBP, SDF2, SECTM1, SELE, SELENBP1, SELENOP, SELP, SEMA3A, SEMA3C, SEMA3D, SEMA3E, SEMA3F, SEMA4C, SEMA4D, SEMG1, SERAC1, SERPINA1, SERPINA10, SERPINA11, SERPINA12, SERPINA4, SERPINA5, SERPINA6, SERPINA7, SERPINB1, SERPINB12, SERPINB13, SERPINB2, SERPINB3, SERPINB4, SERPINB5, SERPINB6, SERPINB7, SERPINB8, SERPINB9, SERPINC1, SERPIND1, SERPINE1, SERPINE2, SERPINE3, SERPINF1, SERPINF2, SERPING1, SERPINH1, SERPINI1, SERPINI2, SEZ6, SFN, SFRP1, SFRP2, SFRP4, SFRP5, SFTPA1, SFTPA2, SFTPB, SFTPC, SFTPD, SH3BGRL, SHBG, SHH, SIAE, SIGLEC1, SIGLEC10, SIGLEC6, SIL1, SIPA1L3, SIRPD, SLIT1, SLIT2, SLIT3, SLURP1, SMARCA4, SMIM29, SMIM43, SMOC1, SMOC2, SMPD1, SMPDL3A, SMPDL3B, SNCA, SOD3, SOFU1, SORD, SORL1, SOST, SOSTDC1, SPACA3, SPARC, SPARCL1, SPATA20, SPATA6, SPINK1, SPINK13, SPINK2, SPINK4, SPINK5, SPINK7, SPINK8, SPINK9, SPINT1, SPINT2, SPMIP8, SPN, SPOCK1, SPOCK2, SPOCK3, SPON1, SPON2, SPP1, SPRING1, SPTBN2, SPX, SRGN, SRPX2, SSC5D, SSH2, SST, ST14, ST3GAL2, ST3GAL3, STAG3, STC1, STC2, STOM, STX1A, STX2, STX4, SULF1, SULF2, SUSD4, SVEP1, TAC1, TAC3, TAC4, TACSTD2, TAFA1, TAFA3, TAFA4, TBXT, TCN1, TCTN1, TECTA, TECTB, TEK, TENM1, TF, TFIP11, TFPI, TFPI2, TFRC, TG, TGFA, TGFB1, TGFB2, TGFB3, TGFBI, TGFBR3, TGM4, TGS1, THBD, THBS1, THBS2, THBS3, THBS4, THEM6, THNSL2, THPO, THSD1, TIMM8B, TIMP1, TIMP2, TIMP4, TINAG, TINAGL1, TLE2, TLL1, TLL2, TLN1, TLR9, TMC8, TMEFF2, TMEM25, TMPRSS11A, TMPRSS11D, TMPRSS11E, TMPRSS11F, TMSB4X, TNC, TNF, TNFAIP2, TNFAIP6, TNFRSF11B, TNFRSF18, TNFRSF1A, TNFRSF1B, TNFRSF25, TNFRSF9, TNFSF10, TNFSF11, TNFSF12, TNFSF13, TNFSF13B, TNFSF14, TNFSF15, TNFSF18, TNFSF4, TNFSF8, TNFSF9, TNN, TNR, TNXB, TOR2A, TPI1, TPO, TPSB2, TPSD1, TPT1, TREM1, TREM2, TREML4, TRH, TSHB, TSKU, TSLP, TTBK2, TTN, TTR, TUB, TUBA4A, TUFT1, TULP1, TULP2, TULP3, TUT4, TWSG1, TXLNA, UACA, UBN2, UCMA, UCN, UCN2, UCN3, ULBP2, UQCC6, USPL1, UTP11, UTS2, UTS2B, VASH1, VASN, VCAM1, VCAN, VCL, VEGFA, VEGFB, VEGFC, VEGFD, VGF, VIP, VIT, VSTM1, VSTM2A, VSTM4, VTN, VWA1, VWA2, VWA3A, VWA5B1, VWA7, VWA8, VWC2, VWC2L, VWCE, VWDE, VWF, WDR1, WFDC1, WFDC10A, WFDC10B, WFDC13, WFDC2, WFDC3, WFDC5, WFDC6, WFDC8, WFIKKN1, WFIKKN2, WIF1, WNT1, WNT10A, WNT10B, WNT11, WNT16, WNT2, WNT2B, WNT3, WNT3A, WNT4, WNT5A, WNT5B, WNT6, WNT7A, WNT8A, WNT8B, WNT9A, WNT9B, XCL1, XCL2, XDH, XYLT1, YARS1, YWHAZ, ZFC3H1, ZG16, ZG16B, ZNF446, ZNF649, ZP1, ZP2, ZP3, ZP4, ZPBP, ZSWIM5

Column: Table_6.XLSX-Planilha2-hgnc; Table_6.XLSX-Planilha3-hgnc
Caption: region, or space were selected, generating a gene list with more than 1,800 genes (**Supplementary Table 6**)  Click here for additional data file
Genes (1848): A1BG, A2M, A2ML1, ABCA3, ABHD15, ABHD17A, ABHD17B, ABHD18, ABI3BP, ABO, ACAN, ACE, ACE2, ACHE, ACP3, ACRBP, ACTA1, ACTA2, ACTB, ACTBL2, ACTC1, ACTG1, ACTG2, ACTN1, ACTN2, ACTN4, ADA, ADA2, ADAM12, ADAM2, ADAM23, ADAM28, ADAM9, ADAMTS10, ADAMTS12, ADAMTS13, ADAMTS14, ADAMTS15, ADAMTS16, ADAMTS17, ADAMTS18, ADAMTS19, ADAMTS2, ADAMTS20, ADAMTS3, ADAMTS4, ADAMTS6, ADAMTS7, ADAMTS8, ADAMTS9, ADAMTSL1, ADAMTSL2, ADAMTSL3, ADAMTSL4, ADAMTSL5, ADCK1, ADCYAP1, ADIPOQ, ADM, ADM5, ADNP, ADPGK, AEBP1, AFM, AFP, AGER, AGGF1, AGR2, AGR3, AGRN, AGRP, AGT, AGTR2, AHSG, AIFM2, AIMP1, AKR1A1, AKR1B1, ALB, ALDH3A1, ALDOA, ALKAL1, ALKAL2, ALOX5, ALPL, AMBN, AMBP, AMH, AMN, AMY1A, AMY1B, AMY2A, ANG, ANGPT1, ANGPT2, ANGPT4, ANGPTL1, ANGPTL2, ANGPTL3, ANGPTL4, ANGPTL5, ANGPTL7, ANGPTL8, ANPEP, ANTXR2, ANXA1, ANXA13, ANXA2, AOAH, AOC1, APCS, APELA, APLN, APOA1, APOA2, APOA5, APOB, APOC1, APOC2, APOC3, APOD, APOE, APOF, APOH, APOLD1, APOM, APOO, ARB2A, AREG, ARG1, ARSG, ARSI, ARSJ, ARSK, ART5, ARTN, ASGR1, ASIP, ASPN, ATG4C, ATP4A, ATRN, AVP, AXL, AZGP1, AZU1, B2M, B4GALT1, BCAN, BCHE, BDNF, BGLAP, BGN, BIVM, BLOC1S1, BLTP2, BMP1, BMP10, BMP15, BMP2, BMP3, BMP4, BMP5, BMP6, BMP7, BMP8A, BMP8B, BMPER, BMPR2, BOLA1, BOLA3, BPI, BPIFA1, BPIFB1, BPIFB2, BPIFB3, BPIFB4, BRINP2, BRINP3, BRPF3, BTBD17, BTC, BTD, BTN1A1, C14orf93, C15orf61, C17orf67, C18orf54, C1QA, C1QBP, C1QL1, C1QL2, C1QL3, C1QL4, C1QTNF1, C1QTNF12, C1QTNF2, C1QTNF3, C1QTNF4, C1QTNF7, C1QTNF8, C1QTNF9, C1R, C1RL, C1S, C1orf54, C1orf56, C2, C2orf66, C2orf69, C3, C4A, C4B, C4BPA, C4BPB, C5, C6, C6orf15, C7, C8A, C8B, C8G, C9, C9orf72, CA11, CA2, CA6, CABP1, CABP4, CALCA, CALCB, CALM1, CALM2, CALM3, CALR, CALU, CAMP, CAPZA1, CAPZA2, CARTPT, CASP1, CBLN1, CBLN3, CCBE1, CCDC126, CCDC3, CCDC70, CCDC80, CCER2, CCK, CCL15, CCL16, CCL17, CCL2, CCL20, CCL21, CCL22, CCL24, CCL25, CCL26, CCL28, CCL3L3, CCL5, CCL7, CCL8, CCN1, CCN2, CCN4, CCN5, CCN6, CD109, CD14, CD163, CD163L1, CD164, CD200R1, CD248, CD27, CD36, CD40, CD55, CD59, CD70, CD8A, CD8B, CD9, CDA, CDCP1, CDCP2, CDH1, CDH13, CDK13, CDNF, CEACAM16, CELA1, CELA2A, CELA2B, CEMIP, CENPS-CORT, CEP164, CER1, CES1, CES2, CES3, CES4A, CES5A, CETP, CFAP58, CFB, CFC1, CFC1B, CFD, CFH, CFHR1, CFHR3, CFHR4, CFHR5, CFI, CFL1, CFL2, CFP, CGA, CGB1, CGB2, CGB5, CGB7, CGB8, CGREF1, CHAD, CHEK1, CHGA, CHGB, CHI3L1, CHI3L2, CHIA, CHID1, CHIT1, CHL1, CHRD, CHRDL1, CHRDL2, CHST9, CHSY1, CILP, CILP2, CKLF, CLCA1, CLCA2, CLCF1, CLEC11A, CLEC18A, CLEC18B, CLEC18C, CLEC3A, CLEC3B, CLEC4M, CLIC1, CLPSL1, CLPSL2, CLU, CLUL1, CMA1, CMTM1, CMTM2, CMTM3, CMTM4, CMTM5, CMTM6, CMTM7, CMTM8, CNDP1, CNMD, CNOT1, CNP, CNPY4, CNTF, CNTN4, CNTNAP3, COCH, COL10A1, COL11A1, COL11A2, COL12A1, COL13A1, COL14A1, COL15A1, COL16A1, COL17A1, COL19A1, COL1A1, COL1A2, COL20A1, COL21A1, COL22A1, COL24A1, COL25A1, COL26A1, COL27A1, COL28A1, COL2A1, COL3A1, COL4A1, COL4A2, COL4A3, COL4A4, COL4A5, COL4A6, COL5A1, COL5A2, COL5A3, COL6A3, COL6A5, COL6A6, COL7A1, COL8A1, COL8A2, COL9A1, COL9A2, COL9A3, COLEC10, COLEC11, COLQ, COMP, COPA, CORIN, CORT, CP, CPA1, CPA2, CPA4, CPA5, CPA6, CPAMD8, CPB1, CPB2, CPN1, CPN2, CPNE9, CPO, CPQ, CPXM1, CPXM2, CPZ, CR1L, CRB1, CREG2, CRH, CRHBP, CRIPTO, CRISP2, CRISP3, CRISPLD1, CRISPLD2, CRLF1, CRLF2, CRTAC1, CRTAP, CRY2, CSF1, CSF2, CSF2RA, CSF3, CSF3R, CSH1, CSH2, CSHL1, CSN1S1, CSN3, CSPG4, CSPG5, CST1, CST2, CST3, CST4, CST5, CST7, CST9L, CSTA, CTBS, CTF1, CTHRC1, CTRB2, CTSB, CTSC, CTSD, CTSF, CTSH, CTSK, CTSL, CTSO, CTSS, CTSV, CTSW, CTSZ, CX3CL1, CXCL1, CXCL10, CXCL11, CXCL12, CXCL14, CXCL16, CXCL17, CXCL2, CXCL3, CXCL5, CXCL6, CXCL8, CYB5D2, CYTL1, DAG1, DAND5, DBH, DCN, DDB1, DDR1, DEAF1, DEFA5, DEFA6, DEFB1, DEFB108B, DEFB115, DEFB125, DEFB134, DGCR6, DHH, DHRS11, DHRS13, DHRS7C, DIPK2A, DIPK2B, DKK1, DKK2, DKK3, DKK4, DKKL1, DLG3, DLK1, DLL1, DMBT1, DMKN, DMP1, DMXL2, DNASE1, DNASE1L2, DNASE2B, DPEP1, DPT, DPYSL3, DRAXIN, DSC3, DSCAML1, DSPP, DYNC2I1, EBI3, ECM1, ECM2, ECRG4, EDA, EDDM3A, EDDM3B, EDEM2, EDN1, EDN2, EDN3, EEF1A1, EFEMP1, EFEMP2, EFNA1, EFNA2, EFNA3, EFNA4, EFNA5, EGF, EGFL6, EGFL7, EGFL8, EGFLAM, EGFR, EIF2A, ELANE, ELN, ELOA, EMC10, EMCN, EMID1, EMILIN1, EMILIN2, EMILIN3, ENAM, ENDOU, ENG, ENHO, ENO1, ENO2, ENO3, ENOX1, ENOX2, ENPP1, ENPP2, ENPP5, ENPP6, ENTPD6, EPDR1, EPGN, EPHA3, EPHB1, EPHB2, EPHB3, EPHB4, EPHB6, EPHX3, EPO, EPOR, EPPIN, EPPIN-WFDC6, ERAP1, ERBB3, ERBB4, EREG, ERFE, ESF1, ESM1, ESR2, EZR, F10, F11, F12, F13A1, F13B, F2, F2R, F2RL2, F2RL3, F3, F5, F7, F8, F9, FABP3, FAM131A, FAM174C, FAM180A, FAM184A, FAM20C, FAM24B, FAM3A, FAM3C, FAM3D, FAP, FBLN2, FBLN5, FBLN7, FBN1, FBN2, FBN3, FBRS, FCN3, FETUB, FGA, FGB, FGF1, FGF10, FGF11, FGF12, FGF13, FGF14, FGF16, FGF17, FGF18, FGF19, FGF2, FGF20, FGF21, FGF22, FGF23, FGF3, FGF4, FGF5, FGF6, FGF7, FGF8, FGF9, FGFBP1, FGFBP2, FGFBP3, FGFR1, FGFR2, FGFR3, FGFR4, FGG, FIBIN, FJX1, FKRP, FKTN, FLNA, FLRT1, FLRT2, FLRT3, FLT1, FLT3LG, FLT4, FMOD, FN1, FNDC1, FNDC5, FNDC7, FOLR2, FOLR3, FREM3, FREY1, FRMD4B, FRMD7, FRZB, FST, FSTL1, FSTL3, FSTL4, FSTL5, FUCA2, GABBR1, GAL, GALNT1, GALP, GAS6, GASK1A, GAST, GBP1, GC, GCNT1, GDF10, GDF11, GDF15, GDF2, GDF3, GDF5, GDF6, GDF7, GDF9, GDNF, GFER, GFOD1, GFOD2, GGH, GGT1, GH1, GH2, GHR, GHRH, GHRL, GIP, GKN2, GLA, GLB1L, GLB1L2, GLDN, GLE1, GLG1, GLIPR1, GLIPR1L1, GLIPR2, GLT1D1, GNAS, GNB2, GNL1, GNL3, GNLY, GNRH1, GNRH2, GOLM1, GP2, GPC1, GPC2, GPC3, GPC4, GPC5, GPC6, GPHA2, GPHB5, GPI, GPLD1, GPRC5B, GPX3, GPX5, GPX6, GPX7, GREM1, GREM2, GRN, GRP, GSN, GSTP1, GUCA2A, GZMA, GZMK, GZMM, H2BC11, H2BC12, H2BC21, H2BC5, H3-3A, H3-3B, H3C1, H3C10, H3C11, H3C12, H3C13, H3C2, H3C4, H3C6, H3C7, H3C8, H4C1, H4C11, H4C12, H4C16, H4C2, H4C3, H4C4, H4C5, H4C6, H4C8, H4C9, HABP2, HABP4, HAMP, HAPLN1, HAPLN2, HAPLN3, HAPLN4, HBA1, HBA2, HBB, HBEGF, HCRT, HDGF, HEBP1, HEG1, HGF, HGFAC, HHIP, HHIPL1, HHIPL2, HHLA1, HILPDA, HJV, HMGB1, HMGB2, HMSD, HNRNPM, HP, HPR, HPSE, HPSE2, HPX, HRG, HSD11B1L, HSD17B11, HSD17B12, HSD17B13, HSP90AA1, HSP90B1, HSPA8, HSPB1, HSPD1, HSPG2, HSPH1, HTN1, HTN3, HTRA1, HTRA3, HTRA4, HYAL1, HYAL3, HYOU1, IAPP, ICAM1, IDE, IFI30, IFNA2, IFNE, IFNG, IFNL1, IFNL2, IFNW1, IGF1, IGF2, IGF2R, IGFALS, IGFBP1, IGFBP2, IGFBP3, IGFBP4, IGFBP5, IGFBP6, IGFBP7, IGFBPL1, IGFL2, IGFL3, IGFL4, IGIP, IGLON5, IGSF1, IGSF10, IGSF21, IHH, IK, IL10, IL11, IL12A, IL12B, IL13, IL13RA2, IL15, IL15RA, IL16, IL17B, IL17C, IL17D, IL17RA, IL17RB, IL17RE, IL18, IL18BP, IL1A, IL1B, IL1R1, IL1R2, IL1RAP, IL1RN, IL24, IL25, IL26, IL27, IL3, IL32, IL33, IL33R, IL34, IL36G, IL36RN, IL37, IL4, IL40, IL4I1, IL4R, IL5, IL5RA, IL6, IL6R, IL6ST, IL7, IL7R, IL9R, IMPG1, IMPG2, INA, INHA, INHBA, INHBB, INHBC, INHBE, INSL3, INSL4, INSL5, IRAK4, IRF2BPL, ISG15, ISM1, ISM2, ITGBL1, ITIH1, ITIH2, ITIH3, ITIH4, ITIH5, ITIH6, ITLN2, ITM2B, IZUMO4, JAG1, JAM3, JMJD7-PLA2G4B, KARS1, KAT2A, KATNIP, KAZALD1, KCP, KDR, KDSR, KIRREL3, KISS1, KIT, KITLG, KL, KLHL17, KLHL34, KLK10, KLK11, KLK12, KLK13, KLK14, KLK15, KLK2, KLK3, KLK4, KLK5, KLK6, KLK7, KLK8, KLKB1, KNG1, KRIT1, KRT1, KRT10, KRT2, KRT78, KRT81, KRT83, KRT85, KRT86, KRT9, KRTDAP, LAIR2, LAMA1, LAMA2, LAMA3, LAMA4, LAMA5, LAMB1, LAMB2, LAMB3, LAMC1, LAMC2, LAMC3, LBP, LCAT, LCN1, LCN10, LCN12, LCN15, LCN2, LCN8, LCP1, LEAP2, LECT2, LEFTY1, LEFTY2, LEP, LEPR, LFNG, LGALS3, LGALS3BP, LGALS7, LGALS7B, LGALS8, LGI1, LGI2, LGI3, LGI4, LHB, LIF, LIME1, LIPC, LIPG, LIPH, LIPK, LIPN, LMAN2, LMCD1, LNPEP, LOX, LOXL1, LOXL2, LOXL3, LOXL4, LPL, LPO, LRCH3, LRCOL1, LRG1, LRIG3, LRP6, LRP8, LRPAP1, LRRC17, LRRC4C, LRRK2, LRSAM1, LTA, LTB, LTBP1, LTBP2, LTBP3, LTBP4, LTF, LUM, LUZP2, LY6G5B, LY6G5C, LY6K, LY86, LY96, LYG1, LYG2, LYPD3, LYPD6, LYZ, LYZL1, LYZL4, MAMDC2, MANF, MAP2K2, MAPK15, MASP1, MASP2, MATN1, MATN2, MATN3, MATN4, MBL2, MCAM, MCF2L, MDGA1, MDH1, MDK, MECP2, MEGF6, MELTF, MEP1A, MEP1B, MEPE, MERTK, MET, METRN, METRNL, METTL24, MFAP1, MFAP2, MFAP3, MFAP4, MFAP5, MFGE8, MGP, MIA, MIA2, MICA, MIF, MISO1, MLN, MMEL1, MMP1, MMP10, MMP11, MMP12, MMP13, MMP14, MMP15, MMP16, MMP17, MMP19, MMP2, MMP21, MMP23B, MMP24, MMP25, MMP26, MMP28, MMP3, MMP7, MMP9, MMRN1, MMRN2, MOV10, MPO, MR1, MRGPRD, MROH7, MRPL18, MS4A1, MSLN, MSMB, MSN, MSTN, MTCL1, MTCL2, MTCL3, MTHFD2, MTMR4, MTUS1, MUC1, MUC13, MUC15, MUC16, MUC20, MUC4, MUC5B, MUC6, MUCL1, MYOC, MZB1, NAMPT, NAPSA, NAV2, NAXE, NBL1, NCAN, NCOA5, NDFIP1, NDNF, NDP, NDUFAF7, NECTIN1, NELL1, NELL2, NENF, NETO1, NGF, NGFR, NGRN, NID1, NID2, NMB, NMU, NODAL, NOG, NOTCH1, NOTCH2, NOTCH3, NOTCH4, NOTUM, NPC1, NPIPB15, NPNT, NPPA, NPPB, NPPC, NPTX2, NPW, NPY, NRG1, NRG2, NRG3, NRG4, NRP1, NRP2, NRTN, NTF3, NTF4, NTN1, NTN3, NTN5, NTS, NUCB1, NUCB2, NXPE1, NXPE3, NXPH1, NXPH2, NXPH3, NXPH4, NYX, OAS1, OAS3, OBP2A, OBP2B, OC90, ODAM, ODAPH, OGN, OLFM1, OLFM2, OLFM3, OLFM4, OLFML1, OLFML2A, OLFML2B, OLFML3, OMD, OOSP2, OPTC, ORM1, ORM2, OSM, OSTN, OTOA, OTOG, OTOGL, OTOL1, OTOP1, OTOR, OTOS, OVGP1, OXT, P4HB, PAEP, PAMR1, PAPPA, PAPPA2, PATE2, PATE4, PCDH15, PCDHA1, PCDHA10, PCDHA6, PCOLCE, PCSK1, PCSK1N, PCSK2, PCSK5, PCSK6, PCSK9, PCYOX1L, PDE4C, PDGFA, PDGFC, PDGFD, PDGFRL, PDYN, PDZD11, PDZD2, PDZD7, PECAM1, PENK, PF4, PF4V1, PGC, PGF, PGLYRP1, PGLYRP3, PGLYRP4, PI16, PIGR, PINLYP, PIP, PKDCC, PKHD1L1, PKM, PLA1A, PLA2G10, PLA2G12A, PLA2G12B, PLA2G1B, PLA2G2A, PLA2G2C, PLA2G2D, PLA2G2F, PLA2G4B, PLA2G5, PLA2G7, PLA2R1, PLAC1, PLAC9, PLAT, PLAU, PLEK, PLEKHH3, PLG, PLGLB1, PLIN2, PLSCR1, PLTP, PLXDC1, PLXNB1, PMCH, PMEL, PMPCA, PNLIPRP1, PNOC, PODN, PODNL1, PODXL, POMC, PON1, PON2, PON3, POP1, POSTN, POTEE, POTEF, POTEI, POTEJ, PPBP, PPFIBP2, PPIA, PPP1R1A, PPT1, PPY, PRADC1, PRAP1, PRDX1, PRDX4, PRDX5, PRDX6, PRELP, PRF1, PRG2, PRG3, PRG4, PRH1, PRH2, PRKAG2, PRKAG3, PRL, PRLR, PROC, PROCR, PROK1, PROK2, PROM1, PROS1, PRR4, PRRG1, PRRG2, PRRG3, PRRG4, PRSS1, PRSS12, PRSS22, PRSS27, PRSS3, PRSS33, PRSS35, PRSS36, PRSS37, PRSS48, PRSS53, PRSS54, PRSS57, PRSS8, PRTG, PRTN3, PSAP, PSAPL1, PSG5, PSG9, PSORS1C2, PSPN, PTEN, PTGDS, PTGFR, PTGIS, PTH2, PTHLH, PTN, PTPRG, PTPRR, PTPRZ1, PTX3, PTX4, PVR, PXDN, PXDNL, PYCARD, PYY, QRFP, QSOX1, QSOX2, R3HDML, RAB11FIP4, RAET1E, RAET1G, RALGAPA2, RAMP1, RARRES2, RBBP8NL, RBMX, RBP3, RBP4, RDX, REG3A, REG4, RELN, REN, RESP18, RETN, RETNLB, RFNG, RLN1, RLN2, RLN3, RNASE10, RNASE13, RNASE3, RNASE4, RNASE6, RNASE7, RNASE9, RNASET2, RNLS, RNPEP, RPL39, RS1, RSPO1, RSPO2, RSPO3, RSPO4, RSPRY1, RTBDN, RTN3, S100A11, S100A13, S100A4, S100A7, S100A8, S100A9, S1PR3, SAA1, SAA2, SAMD1, SBSPON, SCG2, SCG3, SCG5, SCGB1A1, SCGB1D2, SCGB2B2, SCGB3A1, SCGB3A2, SCGN, SCN1B, SCRG1, SCT, SCUBE2, SCUBE3, SDCBP, SDF2, SECTM1, SELE, SELENBP1, SELENOP, SELP, SEMA3A, SEMA3C, SEMA3D, SEMA3E, SEMA3F, SEMA4C, SEMA4D, SEMG1, SERAC1, SERPINA1, SERPINA10, SERPINA11, SERPINA12, SERPINA3, SERPINA4, SERPINA5, SERPINA6, SERPINA7, SERPINB1, SERPINB12, SERPINB13, SERPINB2, SERPINB3, SERPINB4, SERPINB5, SERPINB6, SERPINB7, SERPINB8, SERPINB9, SERPINC1, SERPIND1, SERPINE1, SERPINE2, SERPINE3, SERPINF1, SERPINF2, SERPING1, SERPINH1, SERPINI1, SERPINI2, SEZ6, SFN, SFRP1, SFRP2, SFRP4, SFRP5, SFTPA1, SFTPA2, SFTPB, SFTPC, SFTPD, SH3BGRL, SHBG, SHH, SIAE, SIGLEC1, SIGLEC10, SIGLEC6, SIL1, SIPA1L3, SIRPD, SLIT1, SLIT2, SLIT3, SLURP1, SMARCA4, SMIM29, SMIM43, SMOC1, SMOC2, SMPD1, SMPDL3A, SMPDL3B, SNCA, SOD3, SOFU1, SORD, SORL1, SOST, SOSTDC1, SPACA3, SPARC, SPARCL1, SPATA20, SPATA6, SPINK1, SPINK13, SPINK2, SPINK4, SPINK5, SPINK7, SPINK8, SPINK9, SPINT1, SPINT2, SPMIP8, SPN, SPOCK1, SPOCK2, SPOCK3, SPON1, SPON2, SPP1, SPRING1, SPTBN2, SPX, SRGN, SRPX2, SSC5D, SSH2, SST, ST14, ST3GAL2, ST3GAL3, STAG3, STC1, STC2, STOM, STX1A, STX2, STX4, SULF1, SULF2, SUSD4, SVEP1, TAC1, TAC3, TAC4, TACSTD2, TAFA1, TAFA3, TAFA4, TBXT, TCN1, TCTN1, TECTA, TECTB, TEK, TENM1, TF, TFIP11, TFPI, TFPI2, TFRC, TG, TGFA, TGFB1, TGFB2, TGFB3, TGFBI, TGFBR3, TGM4, TGS1, THBD, THBS1, THBS2, THBS3, THBS4, THEM6, THNSL2, THPO, THSD1, TIMM8B, TIMP1, TIMP2, TIMP4, TINAG, TINAGL1, TLE2, TLL1, TLL2, TLN1, TLR9, TMC8, TMEFF2, TMEM25, TMPRSS11A, TMPRSS11D, TMPRSS11E, TMPRSS11F, TMSB4X, TNC, TNF, TNFAIP2, TNFAIP6, TNFRSF11B, TNFRSF18, TNFRSF1A, TNFRSF1B, TNFRSF25, TNFRSF9, TNFSF10, TNFSF11, TNFSF12, TNFSF13, TNFSF13B, TNFSF14, TNFSF15, TNFSF18, TNFSF4, TNFSF8, TNFSF9, TNN, TNR, TNXB, TOR2A, TPI1, TPO, TPSB2, TPSD1, TPT1, TREM1, TREM2, TREML4, TRH, TSHB, TSKU, TSLP, TTBK2, TTN, TTR, TUB, TUBA4A, TUFT1, TULP1, TULP2, TULP3, TUT4, TWSG1, TXLNA, UACA, UBN2, UCMA, UCN, UCN2, UCN3, ULBP2, UQCC6, USPL1, UTP11, UTS2, UTS2B, VASH1, VASN, VCAM1, VCAN, VCL, VEGFA, VEGFB, VEGFC, VEGFD, VGF, VIP, VIT, VSTM1, VSTM2A, VSTM4, VTN, VWA1, VWA2, VWA3A, VWA5B1, VWA7, VWA8, VWC2, VWC2L, VWCE, VWDE, VWF, WDR1, WFDC1, WFDC10A, WFDC10B, WFDC13, WFDC2, WFDC3, WFDC5, WFDC6, WFDC8, WFIKKN1, WFIKKN2, WIF1, WNT1, WNT10A, WNT10B, WNT11, WNT16, WNT2, WNT2B, WNT3, WNT3A, WNT4, WNT5A, WNT5B, WNT6, WNT7A, WNT8A, WNT8B, WNT9A, WNT9B, XCL1, XCL2, XDH, XYLT1, YARS1, YWHAZ, ZFC3H1, ZG16, ZG16B, ZNF446, ZNF649, ZP1, ZP2, ZP3, ZP4, ZPBP, ZSWIM5
